Paper: PMC9296560
Source: Rummagene, which extracts columns of genes from supplementary tables. Genes are given as human symbols even where the study used another organism, and not in the table's order.

Column: 41598_2022_16575_MOESM2_ESM.docx-0-Gene
Caption: We followed Lai et al.’s methods**1**  Supplementary Tables
Genes (16): CFAP69, DERL1, ELOVL2, IDNK, JCHAIN, KLRB1, MORN3, PCSK6, PHGR1, PXDNL, SERPINA1, SPMIP6, TNFRSF14, TNN, WDR72, ZNF385B
